Paper: PMC11210043
Source: Rummagene, which extracts columns of genes from supplementary tables. Genes are given as human symbols even where the study used another organism, and not in the table's order.

Column: 12864_2024_Article_10551.nxml-Table_3-Gene_Name
Genes (52): IGF2BP2, NPBWR1, ZNF407, SOX10, GGA1, LARGE1, DDX17, SENP2, POLR2F, LYN, MICALL1, NEBL, GALR3, LGALS2, RBFOX2, TMEM68, KCNJ4, CYTH4, ANKRD54, MB, C22orf23, SLC16A8, PDXP, GABRB2, PICK1, PLXDC2, RASD2, TNRC6B, CSNK1E, EIF3L, CARD10, PVALB, TCEA1, SH3BP1, DMC1, NOL12, GCAT, KDELR3, IFT27, XKR4, RP1, BAIAP2L2, CDC42EP1, CEP162, SLC18A2, MFNG, CACNB2, RGS20, ELFN2, AMOTL2, TGS1, SORCS1
